Paper: PMC5351672
Source: Rummagene, which extracts columns of genes from supplementary tables. Genes are given as human symbols even where the study used another organism, and not in the table's order.

Column: oncotarget-08-6819-s006.docx-0-Upstream_Regulator
Caption: by analyzing linkages to genes through coordinated expression. IPA identified 285 potential upstream regulators (**Supplementary Table 5**)
Genes (255): LOXL3, INSR, SLC13A1, SCO2, E2F6, CHEK2, PTP4A3, HSF2, ADAM9, CD38, PLN, BAIAP3, PLAU, FAAH, RFX4, VCAN, KDM5A, ROCK2, FLT1, C1QBP, CLIP1, DNMT3B, CNTN1, CDKN1A, IGF1R, CLCN5, LONP1, PGR, PTBP1, ADGRV1, HBG1, PML, OMA1, TFAP2A, RYR1, NEIL2, GATA3, S100A10, HTT, SPZ1, LIN7B, ITGA7, SRSF1, IMMT, HSF1, TERT, NUBPL, CGGBP1, DPH2, RASGRF1, SETBP1, DPH1, IL4, KRT14, OGT, ZNF503, MIGA2, IL5, HGF, REEP5, S100A6, SNAI3, PPARGC1B, TFAP4, AIFM1, KAT6B, KLF6, NFYB, DYSF, DLX4, SNAI2, PTGS2, MXI1, GAST, NFE2L2, PRNP, KDM8, MCU, RRAS2, CXCL14, TP53, FLI1, ESR1, PTGES, CMTM8, NR2F1, HNRNPU, FXYD5, F11R, KLF3, ENO1, GFAP, CACNA1C, NF1, IL15, MTX2, PIK3CA, PSEN1, FLOT2, SAMM50, SERTAD2, CD9, FN1, ARNT, MYCN, CD24, RICTOR, HRAS, NRG1, SLC5A5, PRPH, AIMP2, ZNF184, TCOF1, JMJD6, MMP3, NUP107, CYFIP2, CASK, ADD2, CST5, TFF3, VIM, BNIP3, PTPA, CLDN3, MYC, ETV5, AFAP1, SUZ12, DLC1, STAT4, MTOR, BDNF, CTNND1, ZNF76, IQSEC1, CLDN7, NME1, MKI67, MYOC, DNAJC24, WWC1, IL3, AKT3, ADAMTS12, SIRT1, PIGA, AK1, SRSF2, AFF4, MUC4, KLF1, SURF1, WT1, RBP2, PDIA6, TGFBI, EPO, IL2, GAL3ST1, INHBA, RB1, TRDN, GPBP1, NRF1, HOXA4, VEGFA, PCM1, MRTFA, LIN7A, CYP1A1, LIN28A, HNF4A, MMP2, VRK2, SLC39A6, RGMB, LGALS3, SYVN1, H1-6, TP63, CDKN1B, ELP2, COMP, STOX1, E2F1, MAPT, BANF1, RFX1, MED30, CBR1, PPARGC1A, ALX1, PNKP, EFNA1, FOXN2, KRAS, ELAVL1, MLIP, NEO1, ESRRA, STXBP4, E2F4, ADORA2A, RRP1B, ZNF496, MGAT3, CUX1, KLK5, ESRRG, SLC29A1, PNN, ERBB2, TEK, CD28, PKM, CTBP1, POLG, DISC1, CTBP2, PLAUR, EHD1, TLN1, ATP5F1A, HLTF, ESX1, LGALS1, ILF2, SSH2, MAP4K4, YY1, VHL, STK38L, MALSU1, HPS1, BRCA1, APP, HNRNPAB, ATF4, CDH4, FOS, FMR1, IL17C, MRPL14, BCR, TGFB1, FDCSP, LOXL2, ERP29, ITGAV, VPS18, SPP1, ALCAM, NDUFAB1
